Paper: PMC9381754 (part 2 of 4)
Gene lists read by software from the paper's tables and supplementary files (Rummagene). Names were converted to human gene symbols, whatever the organism studied; row order is not kept.

Column: Table_2.xlsx-Cell_Type-Keratinocytes-Gene
Caption: Click here for additional data file
Genes (1682): AAMDC AAMP AASDHPPT ABCE1 ABCF1 ABHD5 ABI1 ABLIM1 ABT1 ACAD9 ACKR3 ACSL1 ACTG1 ACTL6A ACTR3 ADIPOR1 ADK ADM ADORA2B ADRB2 ADRM1 ADSS2 AEBP2 AFG3L2 AFMID AFTPH AGPAT2 AHCY AHNAK2 AHSA1 AIG1 AIMP1 AIMP2 AK2 AK4 AK6 AKIRIN1 ALDH2 ALDH3A1 ALDH3A2 ALDH3B2 ALDH7A1 ALDH9A1 AMD1 ANAPC15 ANK3 ANKLE2 ANKRD22 ANO1 ANP32B ANXA1 ANXA2 ANXA4 ANXA7 ANXA8 ANXA8L1 AOPEP AP1S1 AP2S1 APOBEC3A APOE APRT AQP3 ARAP2 AREG ARF3 ARF5 ARF6 ARIH1 ARL4A ARL4D ARL5B ARL6IP6 ARL8B ARMC10 ARPC2 ARPC5L ASS1 ATF3 ATG3 ATL2 ATP1A1 ATP1B3 ATP2B1 ATP2B4 ATP5F1A ATP5F1B ATP5F1D ATP5IF1 ATP5MC1 ATP5ME ATP5MF ATP5MG ATP5MJ ATP5MK ATP5PB ATP5PD ATP5PO ATP6V0D1 ATP6V1D ATP6V1F ATP6V1G1 AURKAIP1 B2M B3GNT5 BACH1 BAG1 BAG5 BAIAP2 BAZ1A BBC3 BBOX1 BBS2 BCAP31 BCAS2 BCCIP BCL10 BCL6 BHLHE40 BICD2 BIRC3 BLCAP BLOC1S2 BLVRA BLVRB BLZF1 BMP2 BNIPL BOD1 BRD7 BRIX1 BRMS1 BTF3 BTF3L4 BTG1 BTG2 BTG3 BUB3 BUD23 BZW1 BZW2 C12orf75 C14orf119 C19orf33 C1D C1QBP C1orf116 C1orf21 C1orf52 C6orf132 CA12 CA2 CAB39 CALML3 CALML5 CAPG CAPN1 CAPNS2 CASP14 CASP4 CAST CAV2 CBLC CBR1 CBX4 CCDC12 CCDC186 CCDC3 CCDC47 CCDC59 CCDC6 CCL20 CCNB1IP1 CCNC CCND1 CCNK CCNL1 CCT2 CCT3 CCT4 CCT5 CCT6A CCT7 CCT8 CD24 CD44 CD47 CD55 CD82 CD9 CDC123 CDC42EP1 CDCP1 CDH1 CDH3 CDHR1 CDK7 CDKN1A CDKN2B CEBPA CEBPB CEBPD CEBPG CEBPZ CENPP CENPU CEP20 CERS3 CERS4 CETN3 CFAP68 CHCHD2 CHCHD7 CHIC2 CHMP1B CHMP2A CHMP2B CHMP4B CHP2 CHRAC1 CHTOP CIMAP1B CISD1 CITED2 CKB CKS1B CKS2 CLCA2 CLCA4 CLDN1 CLDN4 CLDND1 CLEC2A CLEC2B CLIC3 CLIP1 CLNS1A CLPX CLTB CMAS CMC2 CNBP CNFN CNIH4 CNOT1 CNOT12 CNOT2 COA4 COA6 COL17A1 COMMD3 COMMD8 COMT COMTD1 COPS2 COPS3 COPS5 COPS9 COQ10B COQ4 COX4I1 COX5B COX6A1 COX6B1 COX7B COX7C COX8A COXFA4L2 CPEB2 CPNE3 CRABP2 CRB3 CREG1 CRIPT CROT CRYBG1 CS CSKMT CSNK1A1 CSNK2B CST6 CSTA CSTB CSTF3 CTBS CTNNBIP1 CTNND1 CTR9 CTSV CUL4A CWC25 CXADR CXCL14 CXCL8 CYB5A CYB5R1 CYC1 CYCS CYLD CYP39A1 CYTH2 DAAM1 DAP3 DAPL1 DARS1 DBI DCAF13 DCTN3 DCXR DDA1 DDB2 DDR1 DDT DDX21 DDX27 DDX39A DDX5 DEDD2 DEFB1 DEGS1 DEGS2 DENND2C DGCR6L DGKA DHCR24 DHPS DHRS1 DHX15 DIMT1 DIPK2A DIS3 DKC1 DLD DMAC2L DMKN DNAJA1 DNAJA2 DNAJA4 DNAJB1 DNAJB6 DNAJC2 DNAJC9 DNPH1 DNTTIP2 DPH3 DPM1 DPY30 DR1 DRAP1 DRG1 DSC1 DSC2 DSC3 DSG1 DSG3 DSP DST DSTN DUSP10 DUSP11 DUSP14 DUSP2 DUSP22 DUSP7 DYNC1LI1 DYNLL1 EAPP EBNA1BP2 EBP EBPL ECH1 EDF1 EDN1 EEF1A1 EEF1B2 EEF1D EEF1E1 EEF2 EFNA1 EFNA3 EFNB1 EFNB2 EGFR EGLN1 EGLN3 EGR1 EGR2 EGR3 EHF EI24 EIF1 EIF1AX EIF1B EIF2A EIF2S1 EIF2S2 EIF3A EIF3B EIF3D EIF3E EIF3F EIF3G EIF3H EIF3I EIF3J EIF3K EIF3M EIF4A2 EIF4A3 EIF4B EIF4E EIF4E2 EIF4EBP2 EIF4G1 EIF4G2 EIF4H EIF5A EIF6 ELL2 ELMO3 ELOA ELOC ELOF1 ELOVL4 EMC2 EMC3 EMC6 EMC7 EMD EMG1 EML2 EMP1 EMP2 ENO1 ENSA EPHA2 EPHB6 EPHX2 EPHX3 EPN2 ERF ERG28 ERN1 ERP29 ERRFI1 ESF1 ESRP1 ETF1 ETFA ETFRF1 ETS2 ETV3 EVPL EXOC3 EXOSC1 EXOSC5 EXOSC7 EXPH5 EZR F11R F12 F2R F2RL1 FAABTP FABP5 FAHD1 FAM120AOS FAM162A FAM174A FAM177A1 FAM89A FARSB FAS FAU FBL FBXO27 FBXW7 FDFT1 FDX1 FEM1B FERMT1 FGFBP1 FGFR3 FH FHL2 FKBP3 FKBP4 FKBP5 FNTA FOSB FOSL1 FOXN3 FOXQ1 FSCN1 FXYD3 FYTTD1 GADD45A GAMT GAR1 GATA3 GATAD2A GATB GATM GBP2 GET3 GFUS GGCT GGH GGNBP2 GID8 GIPC1 GJA1 GJB2 GJB3 GJB5 GLO1 GLOD4 GLRX3 GLTP GM2A GMNN GNA15 GNAI1 GNAI3 GNB2 GNG12 GNL2 GNL3 GOLGA4 GPBP1L1 GPC1 GPNMB GPR87 GPX2 GRB7 GRHL1 GRHL3 GRPEL1 GRSF1 GSDMC GSPT1 GSS GSTA3 GSTA4 GSTM3 GSTP1 GTF2B GTF2F2 GTF2H1 GTPBP4 GUK1 H1-0 H1-10 H1-2 H2AC25 H2AC6 H2AC8 H2AJ H2AX H2AZ1 H2BC21 H2BC5 H3-3A H3-3B HAS3 HAT1 HBEGF HBP1 HCAR2 HCAR3 HDGF HEBP2 HECA HES1 HES2 HES4 HEXIM1 HIBCH HIGD1A HINT1 HIVEP2 HK1 HLA-A HLA-B HMGA1 HMGCR HMGCS1 HMGN1 HNRNPA1 HNRNPA2B1 HNRNPA3 HNRNPAB HNRNPC HNRNPF HNRNPH1 HNRNPH2 HNRNPH3 HNRNPL HOPX HRAS HSBP1L1 HSD17B10 HSD17B4 HSD17B8 HSDL2 HSP90AA1 HSP90AB1 HSPA2 HSPA4 HSPB1 HSPH1 HTATIP2 IDH2 IDI1 IER2 IER3 IER5L IFFO2 IFNGR1 IFNGR2 IFRD1 IGBP1 IGFBP3 IGSF8 IL18 IL1R2 IL1RN IL20 IL20RB IL36G ILF2 ILF3 IMP3 IMP4 IMPA2 IMPDH2 ING1 ING2 INPP1 INTS11 INTS6 IP6K2 IPO7 IRF1 IRF2BP2 IRF6 IRX2 IRX3 ISG20L2 ISOC1 ITGA2 ITM2B ITPA ITPKC ITPRID2 ITPRIP IVL IVNS1ABP JAGN1 JOSD1 JPT1 JUNB JUP KARS1 KATNBL1 KCMF1 KCNK7 KCTD1 KCTD9 KDM5B KDM6B KDSR KGD4 KLC3 KLF10 KLF11 KLF13 KLF3 KLF4 KLF5 KLF6 KLHDC2 KLHL21 KLK11 KLK7 KPLCE KPNA2 KPNA4 KRAS KRR1 KRT1 KRT10 KRT14 KRT15 KRT16 KRT17 KRT2 KRT5 KRT6A KRT6B KRT6C KRT80 KRTDAP KTN1 LAD1 LAMP1 LAMP2 LAMTOR3 LAMTOR4 LARP4 LDAF1 LDHA LDLR LEO1 LGALS3 LGALS7 LGALS7B LGALSL LIMA1 LLPH LONRF1 LRATD1 LRRC59 LRRC8A LRRFIP2 LSM3 LSM5 LSP1 LSR LTA4H LTB4R LTBP3 LTBR LY6D LY6G6C LYPD3 LYPD6B LYPLAL1 MACROH2A1 MAF MAFB MAFF MAGOH MAL2 MAP3K13 MAP3K8 MAP7D1 MAPK13 MAPK6 MAPKAPK2 MARCKS MAST4 MAT2A MAX MBD2 MBIP MBP MCEE MCL1 MCM4 MCMBP MCUR1 MDH1 MDH2 MEA1 MEAF6 MED19 MED21 MED28 MED29 MED30 MED31 MED4 MED8 METAP2 METTL5 MFAP1 MFSD2A MGME1 MGST2 MIB2 MICALL1 MICOS13 MIDN MIEN1 MIF MIPEP MKNK2 MKRN1 MMADHC MMP24OS MMP28 MORC3 MPC2 MPHOSPH10 MPHOSPH6 MPLKIP MPP7 MPST MPZL2 MRPL12 MRPL13 MRPL14 MRPL15 MRPL17 MRPL18 MRPL23 MRPL27 MRPL3 MRPL32 MRPL36 MRPL37 MRPL39 MRPL4 MRPL42 MRPL50 MRPL52 MRPL54 MRPL57 MRPL9 MRPS10 MRPS12 MRPS15 MRPS16 MRPS18C MRPS22 MRPS23 MRPS26 MRPS30 MRPS33 MRPS34 MRPS35 MRPS6 MRPS7 MRTO4 MSMO1 MT1E MT1G MT1X MT2A MTCH2 MTRF1L MTSS1 MUC15 MVB12A MXD1 MXI1 MYC MYCBP2 MYL12B MYNN MZT2A MZT2B N4BP1 NAA15 NAA20 NAA50 NAB1 NACA NAE1 NAGK NAMPT NAPRT NBL1 NCBP2AS2 NCOA7 NDEL1 NDFIP2 NDRG1 NDUFA10 NDUFA12 NDUFA6 NDUFAF4 NDUFAF8 NDUFB11 NDUFB3 NDUFB4 NDUFC1 NDUFS2 NDUFS5 NECAP2 NECTIN1 NECTIN4 NELFCD NELFE NFE2L2 NFIX NFKB1 NFKBIA NFKBIB NFKBIZ NGDN NHERF1 NHP2 NHSL3 NIFK NINJ1 NIP7 NIPAL1 NIPSNAP3A NIT2 NMD3 NME1 NMRK1 NMU NOB1 NOC3L NOLC1 NOP10 NOP14 NOP16 NOP53 NOP56 NOP58 NPEPPS NPM1 NPM3 NR1D1 NR4A1 NRARP NRAS NRBF2 NSA2 NSFL1C NSG1 NUCLEOLIN NUDCD2 NUDT5 NUDT8 NUP54 NUPR1 NXF1 NXT1 OAT OAZ1 OCIAD2 ODC1 OLA1 OLFM2 OPTN ORAI1 ORMDL2 OSBPL2 OSER1 OSTF1 OTUB1 OVOL1 OXCT1 PA2G4 PABPC1 PAF1 PAICS PAK1IP1 PANX1 PAPOLA PARD3 PARD6G PAWR PAXBP1 PAXX PBDC1 PCBP1 PCF11 PDCD2 PDCD4 PDCD5 PDCL3 PDZK1IP1 PEF1 PELI1 PERP PFDN2 PFDN4 PFDN6 PFKFB3 PFN1 PGAM1 PGAP2 PGLS PGM2 PGRMC2 PHF23 PHF5A PHGDH PHLDA2 PHLDB2 PHYHD1 PIM1 PIM3 PITHD1 PITPNA PITPNB PKM PKNOX1 PKP1 PKP3 PLA2G4E PLA2G4F PLAU PLD1 PLEK2 PLEKHA1 PLEKHF2 PLEKHJ1 PLEKHN1 PLIN2 PLIN3 PLK2 PLK3 PLLP PLP2 PLPP2 PMAIP1 PMPCB PMVK PNN PNO1 PNP PNPLA8 PNRC1 PNRC2 POF1B POLD2 POLDIP2 POLE3 POLR1C POLR1D POLR1F POLR1H POLR2I POLR2K POMP POP7 POU3F1 PPA1 PPA2 PPDPF PPIA PPIF PPL PPP1CA PPP1R13L PPP1R14B PPP1R14C PPP1R15A PPP1R16A PPP1R7 PPP2CA PPP2CB PPP2R1A PPP2R2A PPP2R3A PPP4C PPP4R1 PPP6C PPTC7 PQBP1 PRDM2 PRDX1 PRDX2 PRDX6 PRELID1 PRELID3B PRKRA PRNP PRPF19 PRPF38A PRPF39 PRPF4 PRPF40A PRR7 PRRG4 PRSS22 PRSS3 PRXL2A PSAT1 PSMA1 PSMA2 PSMA3 PSMB1 PSMB2 PSMB5 PSMB6 PSMB7 PSMC2 PSMC3 PSMC4 PSMC5 PSMC6 PSMD11 PSMD12 PSMD14 PSMD2 PSMD3 PSMD4 PSMD6 PSMD7 PSMD8 PSME3 PSMG1 PTBP1 PTBP3 PTGES PTGES3 PTGR1 PTGS1 PTMA PTP4A1 PTPN13 PTPN2 PTPRF PTPRZ1 PTRH2 PTRHD1 PTS PTTG1 PUF60 PUM3 PURB PYCARD PYGL PYM1 PYURF R3HDM4 RAB10 RAB11A RAB14 RAB18 RAB21 RAB22A RAB25 RAB35 RAB38 RAB4A RAB5A RAB5B RAB7A RAB8A RAB9A RAC1 RACK1 RAD23A RAD23B RAE1 RALA RALBP1 RALGDS RALGPS2 RAN RANBP1 RAP2B RAPGEFL1 RARG RARS1 RBBP6 RBBP8 RBFA RBIS RBM8A RBP1 RBX1 RDH12 REEP4 REL RELA REXO2 RGS14 RHEB RHOB RHOD RHOT1 RHOV RIOK1 RIOK3 RLIG1 RND3 RNF11 RNF126 RNF141 RNF144B RNF149 RNF167 RNF19A RNF44 RNF7 RNH1 RNPEP RNPS1 RORA RPAIN RPF1 RPF2 RPL10 RPL10A RPL11 RPL12 RPL13 RPL13A RPL14 RPL15 RPL18 RPL18A RPL19 RPL21 RPL22 RPL22L1 RPL23 RPL23A RPL24 RPL26 RPL27 RPL27A RPL28 RPL29 RPL3 RPL30 RPL31 RPL32 RPL34 RPL35 RPL35A RPL36 RPL36AL RPL37 RPL37A RPL38 RPL39 RPL4 RPL41 RPL5 RPL6 RPL7 RPL7A RPL7L1 RPL8 RPL9 RPLP0 RPLP1 RPLP2 RPP38 RPS10 RPS11 RPS12 RPS13 RPS14 RPS15 RPS15A RPS16 RPS17 RPS18 RPS19 RPS2 RPS20 RPS21 RPS23 RPS24 RPS25 RPS27 RPS27A RPS28 RPS29 RPS3 RPS3A RPS4X RPS4Y1 RPS5 RPS6 RPS6KB2 RPS7 RPS8 RPS9 RPSA RRAGC RRM1 RRP15 RSL1D1 RSL24D1 RSRP1 RTCB RTN3 RTN4 RTRAF RUVBL2 RXRA RYBP S100A11 S100A14 S100A16 S100A2 S100A7 S100A8 S100A9 SACK1B SACK1C SACK1G SAP18 SAP30BP SBDS SBSN SCCPDH SCEL SDAD1 SDC1 SDC4 SDCBP2 SDCCAG8 SDR16C5 SELENOP SELENOW SEM1 SEMA4B SEPTIN10 SERBP1 SERP1 SERPINA12 SERPINB2 SERPINB4 SERPINB5 SERTAD1 SERTAD2 SET SF3B4 SF3B5 SF3B6 SFN SGK1 SGMS1 SGMS2 SH3BGRL3 SH3GL1 SH3GLB2 SH3YL1 SHTN1 SIAH1 SIGMAR1 SIN3A SINHCAF SIRT2 SKIC3 SKP1 SLAIN2 SLBP SLC20A1 SLC25A1 SLC25A3 SLC25A39 SLC25A5 SLC25A6 SLC2A1 SLC2A4RG SLC38A1 SLC38A2 SLC39A4 SLC39A6 SLIRP SLPI SLURP1 SMARCD2 SMDT1 SMG1 SMIM15 SMIM19 SMIM26 SMIM29 SMNDC1 SMPDL3A SNAI2 SNAPIN SNRK SNRPA SNRPA1 SNRPB SNRPD1 SNRPD2 SNRPD3 SNRPE SNRPF SNRPG SNU13 SNW1 SOD2 SOWAHC SOX15 SPAG16 SPINK5 SPINT1 SPINT2 SPPL3 SPRR1A SPRR1B SPSB3 SPTAN1 SPTSSA SPTY2D1 SQLE SQOR SQSTM1 SRD5A1 SRD5A3 SREK1IP1 SRFBP1 SRP19 SRP68 SRP72 SRRT SRSF1 SRSF10 SRSF2 SRSF5 SRSF7 SRSF9 SS18 SS18L2 SSBP1 SSBP2 SSNA1 SSRP1 SSU72 ST14 STAP2 STARD10 STEAP4 STIP1 STK24 STMP1 STOML2 STUB1 STX11 STX12 STX5 SUB1 SUCLG1 SUDS3 SUGT1 SULT2B1 SUMO1 SUMO2 SUN1 SYNCRIP SYNGR1 SYNGR2 SYPL1 SYTL1 SZRD1 TACC2 TACSTD2 TAF13 TAF15 TAF1D TAF7 TAF9 TAP1 TARDBP TATDN1 TAX1BP1 TAX1BP3 TBCA TCEA3 TCP1 TDG TECR TENT5B TES TFAP2A TFAP2C TFDP1 TFRC TGIF1 TGS1 THBD THEM5 THOC7 TICAM1 TIMM10 TIMM13 TIMM17A TIMM17B TIMM23 TIMM50 TIMM8B TIMM9 TINCR TINF2 TIPARP TIPRL TKT TLCD3A TMA16 TMA7 TMBIM1 TMED3 TMEM134 TMEM141 TMEM147 TMEM154 TMEM183A TMEM237 TMEM254 TMEM40 TMEM41A TMEM45A TMEM50B TMEM54 TMEM69 TMEM79 TMEM9B TNFAIP3 TNFAIP8 TNFRSF12A TNFRSF18 TNFRSF19 TNS4 TOB1 TOLLIP TOMM20 TOMM22 TOMM40 TOMM7 TOMM70 TOP1 TOR1AIP2 TOX4 TP53RK TP63 TPD52 TPGS2 TPI1 TPMT TPPP3 TPRG1L TPRKB TPT1 TRA2A TRAK1 TRAP1 TRAPPC3 TRAPPC4 TRAPPC6A TRIAP1 TRIB1 TRIM16 TRIM28 TRIM29 TRIM69 TRIP6 TRIR TRMT10C TRMT112 TSEN34 TSFM TSG101 TSPO TSR1 TSR3 TSTD1 TTC39C TUBA1C TUBA4A TUBB2A TUBB4B TUFT1 TUG1 TUT7 TWF1 TXN TXN2 TXNDC17 TXNL1 TXNRD1 TYMP UAP1 UBA3 UBA52 UBAC1 UBALD2 UBAP1 UBAP2 UBC UBE2B UBE2D3 UBE2G1 UBE2I UBE2K UBE2N UBE2V2 UBQLN1 UBXN1 UCHL3 UFC1 UQCC2 UQCC4 UQCR10 UQCRC1 UQCRC2 UQCRFS1 UQCRH URI1 USE1 USP10 USP12 USP14 USP15 USP47 USP53 USP7 UTP11 UTP18 UTP3 UTP4 VAMP8 VAPA VAV3 VCF2 VCP VDAC1 VDAC2 VMP1 VPS25 VPS26A VPS36 VPS4B VPS51 VSNL1 VTA1 WAPL WBP2 WDR33 WDR43 WDR47 WDR74 WEE1 WFDC5 WLS WNK1 WTAP WWP1 XRCC6 YAP1 YARS1 YBX3 YES1 YPEL5 YTHDF2 YWHAE YWHAG YWHAH YWHAZ YY1 ZBTB11 ZBTB35 ZBTB43 ZBTB7A ZBTB7B ZC2HC1A ZC3H12A ZC3H15 ZCCHC8 ZDHHC12 ZDHHC3 ZFAND1 ZFAND5 ZFC3H1 ZFP36 ZFP36L1 ZFP91 ZG16B ZHX1 ZMAT2 ZNF207 ZNF217 ZNF385A ZNF593 ZNF622 ZNF655 ZNF703 ZNF706 ZNF750 ZNF770 ZNG1A ZNHIT3 ZNRD2 ZPR1

Column: Table_2.xlsx-Cell_Type-LangerhansCells-Gene
Caption: Click here for additional data file
Genes (2258): AAAS ABCC3 ABCC4 ABCF1 ABI3 ABL2 ABR ABRACL ACAA1 ACADM ACADVL ACAP1 ACAP2 ACAT2 ACBD5 ACBD6 ACIN1 ACOT13 ACOT7 ACOT9 ACOX1 ACSL3 ACSL4 ACTB ACTR1A ACTR2 ACTR3 ACYP2 ADAM10 ADAM28 ADAM8 ADCY7 ADGRE5 ADI1 ADPGK AFF4 AFTPH AGPAT1 AGPAT3 AHCYL1 AHI1 AHNAK AHR AHSA1 AIF1 AIP AKAP11 AKAP13 AKAP17A AKAP9 AKIP1 AKIRIN1 AKIRIN2 AKR1A1 AKR1B1 AKR7A2 ALCAM ALDH2 ALG13 ALG2 ALG5 ALOX5 ALOX5AP AMD1 AMZ2 ANAPC11 ANAPC15 ANKRD10 ANKRD11 ANKRD12 ANKRD28 ANKRD44 ANP32A ANP32B ANP32E ANXA11 ANXA5 AP1B1 AP1S2 AP1S3 AP2B1 AP2M1 AP2S1 AP3B1 APBB1IP APEX1 APH1A APIP APLP2 APMAP APOBEC3C APOBR APPL1 ARF3 ARF4 ARF5 ARF6 ARFGAP3 ARFGEF1 ARGLU1 ARHGAP15 ARHGAP18 ARHGAP27 ARHGAP30 ARHGAP31 ARHGAP9 ARHGDIA ARHGDIB ARHGEF1 ARHGEF6 ARHGEF7 ARID1A ARID4A ARID4B ARIH1 ARIH2 ARL14EP ARL2BP ARL4C ARL5B ARL6IP1 ARL6IP5 ARL8A ARMCX3 ARPC1B ARPC2 ARPC3 ARPC4 ARPC5 ARPIN ARPP19 ASCC2 ASCC3 ASMTL ASPH ATF4 ATF6 ATF6B ATF7IP ATG101 ATG3 ATL3 ATM ATN1 ATP1B1 ATP2B1 ATP2C1 ATP5F1C ATP5F1E ATP5IF1 ATP5MF ATP5MG ATP5MK ATP5PD ATP5PF ATP6AP1 ATP6AP2 ATP6V0B ATP6V0D1 ATP6V0E1 ATP6V1A ATP6V1B2 ATP6V1C1 ATP6V1H ATPAF2 ATRX ATXN10 ATXN2L ATXN3 AUP1 AVPI1 AZIN1 B2M B3GNT2 B3GNT5 BABAM1 BACH1 BAG4 BAIAP2 BANF1 BASP1 BAX BAZ1A BAZ1B BAZ2A BAZ2B BBX BCAT1 BCL2A1 BCL3 BCL6 BCL7B BCLAF1 BDP1 BECN1 BET1 BEX3 BEX4 BFAR BHLHE40 BHLHE41 BID BIRC3 BLNK BLOC1S1 BLOC1S2 BLOC1S6 BLTP1 BLTP2 BLVRB BMP2K BNIP2 BNIP3L BOD1L1 BOLA3 BPTF BRD2 BRD4 BRK1 BRMS1 BRWD1 BST2 BTAF1 BTBD1 BTK BTN2A2 BZW1 C1orf115 C1orf162 C1orf35 C1orf54 C22orf39 C2CD2L C5orf15 C6orf62 C9orf72 C9orf78 CA11 CA2 CAB39 CACUL1 CACYBP CALCOCO2 CALM1 CALM2 CALM3 CALR CAMK1D CAMTA1 CAND1 CANX CAP1 CAPG CAPN2 CAPNS1 CAPZA1 CAPZA2 CAPZB CARD16 CARD19 CARD8 CARD9 CARHSP1 CAT CBFB CBL CBR3 CBX1 CBX3 CBX5 CCAR1 CCDC107 CCDC14 CCDC18 CCDC186 CCDC50 CCDC69 CCDC82 CCDC88A CCL22 CCL3L1 CCL4 CCL4L2 CCNB1IP1 CCND2 CCND3 CCNDBP1 CCNG1 CCNG2 CCNH CCNI CCNK CCNL1 CCRL2 CCSAP CCSER2 CCT8 CD109 CD164 CD1A CD1C CD1E CD207 CD2BP2 CD300A CD302 CD33 CD37 CD4 CD40 CD46 CD47 CD52 CD53 CD55 CD58 CD59 CD63 CD69 CD74 CD83 CD84 CD86 CDC37 CDC40 CDC42 CDC42EP3 CDC42SE1 CDC42SE2 CDC5L CDC73 CDH1 CDK11B CDK12 CDK2AP2 CDKN1B CDKN1C CDV3 CDYL CELF1 CELF2 CENPC CEP170 CEP350 CEP57 CERS6 CETN2 CFAP20 CFAP73 CFL1 CFLAR CFP CHAD CHCHD10 CHCHD2 CHCHD3 CHCHD7 CHD1 CHD1L CHD2 CHD4 CHD6 CHD8 CHD9 CHLSN CHMP1B CHMP2B CHORDC1 CHP1 CIAO1 CIAO2A CIAO2B CIB1 CIITA CIRBP CISD2 CISD3 CKAP2 CKLF CKS2 CLDN1 CLDND1 CLEC5A CLEC7A CLIC1 CLINT1 CLK1 CLN8 CLNK CLNS1A CLPTM1 CMC2 CMIP CMPK1 CMTM3 CMTM6 CMTM7 CNDP2 CNN2 CNOT1 CNOT2 CNOT6L CNOT8 CNPPD1 CNPY2 CNPY3 CNTRL COA1 COCH COL21A1 COL9A2 COMMD1 COMMD2 COMMD4 COMMD5 COMMD6 COMMD7 COMMD8 COMMD9 COPA COPB1 COPE COPRS COPS3 COPZ1 CORO1A CORO1B CORO1C COTL1 COX14 COX17 COX4I1 COX5A COX6B1 COXFA4L3 CPAP CPEB4 CPED1 CPNE1 CPPED1 CPQ CPSF6 CPVL CREB1 CREB3 CREB3L2 CREB5 CREBBP CREBL2 CREBRF CRELD2 CREM CRYBG3 CSF1R CSF2RA CSGALNACT2 CSK CSNK1D CSNK1G2 CSNK2A1 CSNK2B CSRNP1 CSRP2 CST3 CST7 CSTF3 CTBS CTDNEP1 CTNNB1 CTNNBL1 CTNND1 CTSB CTSC CTSH CTSS CTSZ CTTNBP2 CTTNBP2NL CUEDC2 CUX1 CXCL16 CXCL8 CXXC5 CYB561A3 CYBA CYBB CYCS CYFIP1 CYLD CYRIA CYRIB CYSLTR1 CYSTM1 CYTH1 CYTH3 CYTIP DAB2 DAD1 DAP DAP3 DAPP1 DAZAP1 DAZAP2 DBI DBNL DCAF6 DCAF7 DCK DCP1A DCP2 DCTD DCTPP1 DCUN1D1 DCXR DDAH2 DDIT3 DDOST DDT DDX17 DDX18 DDX24 DDX27 DDX39A DDX3X DDX3Y DDX42 DDX46 DDX6 DEDD2 DEF6 DEK DENND1B DENND4A DENR DEPDC7 DEPTOR DERA DGUOK DHRS7 DHRS9 DHTKD1 DHX30 DHX36 DHX38 DHX8 DHX9 DIAPH1 DIPK2A DLGAP4 DLST DMXL1 DNAJA1 DNAJA2 DNAJB11 DNAJB14 DNAJB4 DNAJB6 DNAJB9 DNAJC1 DNAJC10 DNAJC15 DNAJC2 DNAJC21 DNAJC3 DNAJC4 DNAJC8 DNM1L DNMT1 DNTTIP1 DNTTIP2 DOCK10 DOCK2 DOCK4 DOCK5 DOP1B DPH3 DPP7 DPYSL2 DR1 DRAM2 DRAP1 DSE DTD1 DUSP1 DUSP10 DUSP2 DUSP22 DUSP23 DUSP3 DUT DYNC1H1 DYNC1LI1 DYNLT3 E2F4 EBP ECHDC1 EDEM1 EFCAB14 EFHD2 EFNB3 EHBP1L1 EHMT1 EID1 EIF2AK1 EIF2AK2 EIF2AK4 EIF2B3 EIF3G EIF3H EIF3K EIF4A3 EIF4E2 EIF4EBP1 EIF4G2 EIF4H EIF5 ELAVL1 ELF1 ELF2 ELL2 ELMO1 ELOVL5 EMC10 EMD EML4 EMP3 ENG ENO2 ENTPD1 ENY2 EP300 EPB41 EPB41L2 EPC1 EPCAM EPRS1 EPS15 EPS8 ERAP1 ERBIN ERC1 ERCC1 ERICH1 ERN1 ERO1A ERP29 ERP44 ESYT2 ETFA ETFB ETHE1 ETNK1 ETV3 EVI2A EVI2B EVI5 EWSR1 EXOC1 EXOC3 EXOC6 EZH2 EZR F11R FAAP20 FAM107B FAM111A FAM120A FAM13B FAM204A FAM219B FAM50A FAM53C FAU FBXL15 FBXO11 FBXO25 FBXO7 FBXO9 FBXW2 FBXW5 FCER1A FCER1G FCF1 FCGBP FCGR2A FCGR2B FCGR2C FCGRT FDX1 FEZ2 FFAR2 FFAR4 FGFR1OP2 FGL2 FHL3 FIBP FILIP1L FIP1L1 FKBP1A FKBP8 FLII FLOT1 FLOT2 FLT1 FMNL1 FNBP1 FNBP1L FNBP4 FNDC4 FOS FOSB FOSL2 FOXN2 FOXN3 FOXP1 FPR1 FRG1 FRMD4B FRYL FSCN1 FTH1 FTL FUBP1 FUCA2 FUS FXYD5 FYB1 FYRD1 FYTTD1 FZD1 G0S2 G3BP2 GABARAPL1 GABARAPL2 GADD45A GADD45B GALM GALNT1 GALNT11 GAPDH GAPT GAS2L3 GASK1B GCA GCC2 GDI1 GDI2 GGA1 GGCX GGNBP2 GGTA1 GHITM GIT2 GLA GLG1 GLIPR1 GLIPR2 GLRX GLRX2 GLS GLUD1 GLUL GLYR1 GMFG GNA13 GNA15 GNAI2 GNAQ GNAS GNB1 GNB2 GNG2 GNG5 GNL3 GNPDA1 GNPTG GOLGA8A GOLGA8B GOLGB1 GOLIM4 GOLM2 GOSR1 GPAA1 GPAT3 GPATCH11 GPBP1 GPI GPN1 GPN3 GPR108 GPR137B GPR183 GPR65 GPRIN3 GPS1 GPSM3 GPX1 GPX3 GPX4 GRAMD1A GRB2 GRINA GRIPAP1 GRK2 GRK3 GRN GSN GSPT1 GSTK1 GSTO1 GTF2B GTF2F1 GTF2H1 GTF2I GTF2IRD1 GTF3A GTF3C6 GUSB GZF1 H1-4 H2AC6 H2AZ1 H2AZ2 H2BC11 H2BC12 H3-3A H3-3B H4C3 HACD2 HACD4 HAGH HAUS1 HAUS2 HAVCR2 HAX1 HCK HCLS1 HCST HDAC9 HDIP1 HDLBP HEATR5B HECA HERPUD1 HEXA HEXB HGSNAT HHEX HIGD2A HINT1 HINT3 HIP1 HIPK1 HLA-C HLA-DMA HLA-DMB HLA-DOA HLA-DOB HLA-DPA1 HLA-DPB1 HLA-DQA1 HLA-DQA2 HLA-DQB1 HLA-DQB2 HLA-DRA HLA-DRB1 HLA-DRB5 HMCES HMG20B HMGB1 HMGB2 HMGB3 HMGN1 HMGN2 HMGN3 HMGN5 HMOX2 HNMT HNRNPA0 HNRNPA1 HNRNPA2B1 HNRNPA3 HNRNPD HNRNPDL HNRNPH1 HNRNPK HNRNPL HNRNPLL HNRNPM HNRNPU HNRNPUL1 HOOK3 HPGD HPGDS HPRT1 HPS1 HPS5 HSD17B11 HSD17B12 HSP90AA1 HSP90AB1 HSP90B1 HSPA1A HSPA1B HSPA5 HSPA6 HSPA8 HSPA9 HSPD1 HSPE1 HSPH1 HVCN1 IAH1 IBTK ICAM3 ID2 IDH2 IDS IER5 IFI30 IFI35 IFITM2 IFITM3 IFNGR1 IFRD1 IFT20 IFT25 IGSF6 IK IKBIP IKZF1 IL10RA IL13RA1 IL18 IL18BP IL18R1 IL1A IL1B IL1R1 IL1R2 IL1RAP IL2RG IL6R IL6ST ILF3 ILK IMPACT ING3 INIP INPP5D INPP5K INSIG1 INSIG2 IQGAP1 IRAG2 IRF2BP2 IRF3 IRF7 IRF8 ISG15 ISG20L2 ITGB1BP1 ITGB2 ITGB7 ITM2C ITPA ITPR2 ITPRIPL2 ITSN2 IVNS1ABP IWS1 JAML JAZF1 JMJD1C JMJD6 JMY JOSD1 JPT1 JTB JUND KAT6A KATNBL1 KBTBD8 KCMF1 KCTD12 KCTD20 KCTD5 KDM2A KDM3A KDM6B KHDRBS1 KIAA0232 KIF22 KIN KLF6 KLHDC3 KLHL5 KMT2C KMT2E KPNA2 KPNA3 KPNA4 KPNB1 KXD1 KYNU LACTB LAGE3 LAMTOR1 LAMTOR2 LAMTOR3 LAP3 LAPTM5 LARP1B LARP4 LARP7 LASP1 LBH LCP1 LDLRAD4 LEPROTL1 LGALS1 LGALS9 LHPP LIMK1 LIMS1 LIMS2 LITAF LMAN2 LMNA LNPEP LONP2 LPAR3 LPAR6 LPCAT2 LPP LPXN LRIF1 LRRFIP1 LRRK1 LSM10 LSM2 LSM4 LSM6 LSM7 LSP1 LST1 LTAP1 LTB LTC4S LUC7L LUC7L2 LUC7L3 LY86 LY96 LYN LZIC M6PR MACROH2A1 MAD2L2 MAF1 MAFF MAGOHB MAGT1 MALT1 MAN1A1 MAN1A2 MANBA MANF MAP1LC3A MAP1LC3B MAP2K1 MAP2K3 MAP3K11 MAP3K2 MAP3K20 MAP3K8 MAP4 MAP4K4 MAP7D1 MAPK1 MAPK1IP1L MAPKAP1 MAPKAPK2 MAPRE1 MAPRE2 MARK3 MASTL MAZ MBD4 MBNL1 MBP MCFD2 MCL1 MCM5 MCM7 MCMBP MCOLN2 MCRIP1 MCTS1 MCUB MCUR1 MDM4 ME1 ME2 MED13 MED13L MED15 MED25 MED28 MED29 MEF2A MEF2C MEF2D METTL17 METTL21A METTL23 METTL9 MFF MFSD1 MGAT1 MGST3 MIA2 MIA3 MICAL1 MICOS10 MID1IP1 MIDEAS MIF MIF4GD MIIP MIS18BP1 MITD1 MKNK1 MLEC MLF1 MLF2 MLX MMP14 MMP9 MNAT1 MNDA MOB1A MOB3A MOCS2 MORF4L1 MPC2 MPEG1 MPV17 MRM2 MRPL11 MRPL18 MRPL28 MRPL52 MRPL55 MRPS18C MRTO4 MSL1 MSL3 MSN MSRA MT-ATP6 MT-ATP8 MT-CO1 MT-CO2 MT-CO3 MT-CYB MT-ND1 MT-ND2 MT-ND3 MT-ND4 MT-ND4L MT-ND5 MT-ND6 MTA3 MTCH1 MTDH MTF2 MTHFD2 MTHFR MTIF3 MTMR12 MTMR14 MTPN MTSS1 MUS81 MVP MXD1 MYADM MYD88 MYEF2 MYG1 MYH9 MYL12A MYO1C MYO1D MYO1G MYO6 MZT1 N4BP1 N4BP2 N4BP2L1 NAA10 NAA40 NAA50 NAAA NABP1 NAF1 NAGA NAGK NAMPT NANS NAP1L1 NAPRT NARF NARS1 NASP NBDY NBN NCBP2 NCF2 NCF4 NCKAP1L NCOA3 NCOA4 NCOR1 NCOR2 NDFIP1 NDRG2 NDUFA1 NDUFA12 NDUFA13 NDUFA2 NDUFA3 NDUFAF3 NDUFB2 NDUFB8 NDUFV1 NECAP2 NECTIN2 NEMF NEU1 NFATC2 NFKB1 NFKB2 NFKBIB NFKBID NFKBIE NFU1 NFYC NGLY1 NIBAN1 NICOL1 NIN NINJ1 NIPA2 NIPBL NIPSNAP2 NIPSNAP3A NKAP NKRF NKTR NLRP1 NME3 NME4 NMI NOL8 NONO NOP10 NOPCHAP1 NPM3 NQO2 NR1H2 NR3C1 NR4A1 NR4A2 NR4A3 NRBF2 NRBP1 NRDC NRM NSD3 NT5C NTAN1 NUB1 NUCKS1 NUDT1 NUDT16 NUDT2 NUDT22 NUDT5 NUFIP2 NUMB NUP62 NXT1 OAZ1 OAZ2 ODF2L ODR4 OFD1 OGFRL1 OLFM2 OPN3 ORMDL1 ORMDL2 ORMDL3 OS9 OSBPL11 OSBPL3 OSBPL8 OSGEP OST4 OSTC OSTF1 OTUB1 OTULIN OTULINL OXA1L OXSR1 P2RY13 P2RY14 P4HA1 PABPC1 PABPC4 PABPN1 PACS2 PACSIN2 PAF1 PAFAH1B1 PAFAH1B2 PAK1 PAK2 PALD1 PAPOLA PAPSS2 PARK7 PARL PARM1 PARN PARP1 PARP4 PARVG PAXX PBRM1 PBX3 PCBD1 PCBP1 PCBP2 PCGF5 PCM1 PCYT1A PDCD11 PDCD6 PDE4A PDE4B PDGFA PDHA1 PDIA3 PDIA4 PDIA6 PDLIM2 PDLIM5 PDLIM7 PDS5A PDXDC1 PDXK PEA15 PELI1 PEPD PER1 PFDN2 PFDN5 PFKFB3 PFKL PFN1 PGD PGK1 PGLS PGM2L1 PHACTR1 PHB1 PHETA1 PHF1 PHF11 PHF14 PHF20 PHF20L1 PHF3 PHIP PHKG2 PHLDA1 PHTF1 PHYHIP PIAS1 PICALM PIGG PIGP PIGT PIK3C2A PIK3R5 PIK3R6 PILRA PIM2 PIM3 PIN1 PIN4 PITPNA PJA2 PKIB PKM PLAUR PLBD1 PLD3 PLEC PLEK PLEK2 PLEKHA2 PLEKHA3 PLEKHB2 PLEKHO1 PLGRKT PLPBP PLSCR1 PLXDC2 PLXNC1 PNISR PNN PNPLA8 POLE3 POLE4 POLK POLR1F POLR2E POLR2G POLR2H POLR2J POMP PON2 POP5 PPA2 PPCDC PPCS PPHLN1 PPIB PPID PPIF PPIG PPIH PPIL3 PPIL4 PPIP5K2 PPM1G PPM1N PPP1CA PPP1R10 PPP1R12A PPP1R15A PPP1R15B PPP1R18 PPP1R2 PPP1R3B PPP1R7 PPP4R2 PPP4R3A PPT1 PPTC7 PQBP1 PRCP PRDM1 PRDX1 PRDX3 PRDX4 PRELID1 PREX1 PRKACB PRKAG1 PRKAR1A PRKAR2B PRKCB PRKCSH PRKDC PRKRA PRMT2 PRMT7 PRMT9 PRP4K PRPF38B PRPF4 PRPF40A PRPF8 PRPS1 PRR13 PRR14 PRRC2C PRXL2C PSAP PSEN1 PSENEN PSIP1 PSMA1 PSMA4 PSMA5 PSMA7 PSMB1 PSMB3 PSMB4 PSMB6 PSMB8 PSMB9 PSMC1 PSMD1 PSMD13 PSMD4 PSME1 PSME2 PSME3IP1 PSME4 PSMF1 PSPC1 PSTPIP2 PTBP3 PTDSS1 PTEN PTGER3 PTGER4 PTGES2 PTGS1 PTGS2 PTK2B PTMA PTMS PTOV1 PTP4A2 PTPN12 PTPN18 PTPN22 PTPN6 PTPRC PTRHD1 PTTG1 PTTG1IP PURB PXDC1 PYCARD PYCR1 PYCR2 QKI QPRT QSOX1 R3HDM2 R3HDM4 RAB11FIP1 RAB11FIP4 RAB21 RAB22A RAB31 RAB32 RAB3GAP1 RAB4A RAB5A RAB5B RAB5C RAB5IF RAB7A RAB7B RAB8A RAB8B RABGGTB RAC1 RAC2 RAD21 RALA RALB RALY RAMP1 RANBP2 RANBP9 RAP1A RAP1B RAP1GDS1 RAP2A RAPGEF1 RAPH1 RARA RASA2 RASAL1 RASAL2 RASGEF1B RASSF2 RASSF4 RASSF5 RB1 RBBP4 RBCK1 RBIS RBL2 RBM22 RBM25 RBM26 RBM3 RBM39 RBM42 RBM6 RBM8A RBMX RBPJ RBX1 RC3H1 RCN3 REEP5 REL RELB RELT REPIN1 RESF1 REST REV3L REX1BD RFX2 RFX5 RFXANK RGCC RGL2 RGS1 RGS10 RGS12 RGS16 RGS19 RGS2 RHEB RHOA RHOC RHOF RHOG RHOH RHOT2 RIF1 RILPL2 RIN3 RIOK1 RIPK2 RIT1 RLF RLIM RNASE6 RNASEH2B RNASEH2C RNASET2 RNF114 RNF115 RNF125 RNF13 RNF130 RNF138 RNF139 RNF145 RNF149 RNF166 RNF168 RNF181 RNF24 RNF44 RNF5 RNH1 RNMT RNPC3 RNPEP RO60 ROCK1 ROMO1 RP2 RPA2 RPA3 RPL36AL RPL39 RPN1 RPN2 RPS11 RPS19BP1 RPS6KA3 RRAGA RRBP1 RRM2B RSBN1L RSF1 RSL24D1 RSRC1 RSRC2 RSU1 RTF2 RTN1 RTN3 RTRAF RUFY1 RUNX3 RXRA RYBP S100A10 S100A4 S100A6 S100B SACM1L SAE1 SAFB SAMD9L SAMHD1 SARAF SAT1 SAT2 SBNO2 SCAF11 SCAMP2 SCFD1 SCML1 SCN9A SCNM1 SCPEP1 SCRN1 SCYL2 SDCBP SDE2 SDF2L1 SEC11A SEC11C SEC13 SEC14L1 SEC22C SEC23B SEC61B SEC61G SEC63 SECISBP2L SEL1L SELENOF SELENOH SELENOK SELENOT SEMA7A SENP6 SEPTIN1 SEPTIN11 SEPTIN6 SEPTIN7 SERF2 SERP1 SERPINF1 SERPINF2 SERPING1 SERTAD3 SESN3 SETD2 SETD3 SETD5 SETX SF1 SF3A1 SF3A2 SF3A3 SF3B1 SF3B2 SF3B4 SFPQ SFT2D1 SFT2D2 SGK1 SGK3 SGMS2 SGTB SH2B3 SH3BGRL SH3BGRL3 SH3BP5 SH3KBP1 SHARPIN SHKBP1 SHMT2 SHOC2 SHTN1 SIAH1 SIAH2 SIGLEC10 SIRPA SIRT2 SIVA1 SKA2 SKAP2 SKIC8 SKIL SLA SLAMF8 SLC18A2 SLC1A5 SLC20A1 SLC25A28 SLC25A29 SLC25A33 SLC25A36 SLC25A39 SLC25A5 SLC29A1 SLC2A1 SLC2A3 SLC30A9 SLC31A2 SLC35B1 SLC38A1 SLC4A7 SLC66A2 SLC66A3 SLC8A1 SLCO3A1 SLTM SLU7 SMAP1 SMAP2 SMARCA2 SMARCA5 SMARCB1 SMC1A SMC2 SMC4 SMC5 SMCHD1 SMCO4 SMDT1 SMG7 SMIM10L1 SMIM12 SMIM19 SMIM20 SMIM30 SMNDC1 SMS SNAP23 SNAP29 SNAPC4 SND1 SNF8 SNRNP200 SNRNP27 SNRNP70 SNRPA SNRPB2 SNRPC SNRPG SNX10 SNX17 SNX2 SNX20 SNX29 SNX3 SNX4 SNX5 SNX8 SNX9 SOCS1 SON SP100 SP140 SPAG7 SPAG9 SPATA20 SPATS2L SPCS1 SPCS2 SPCS3 SPEN SPG21 SPI1 SPN SPOP SPOPL SPPL2A SPSB3 SPTY2D1 SRA1 SRFBP1 SRGN SRP14 SRP19 SRP72 SRPRA SRRM1 SRRM2 SRRT SRSF11 SRSF2 SRSF3 SRSF5 SRSF7 SRSF9 SSBP1 SSR1 SSR2 SSR3 ST14 ST6GAL1 ST8SIA4 STAG2 STAM STARD3NL STARD7 STAT6 STIM2 STK17A STK17B STK38L STK4 STMN1 STRBP STX11 STX12 STX16 STX4 STX5 STX7 STX8 STXBP2 STXBP3 STYXL1 SUB1 SUCNR1 SUGP2 SUMO2 SUMO3 SUPT20H SUPT4H1 SUPT5H SUPT6H SURF1 SUSD3 SUZ12 SVBP SVIP SWAP70 SYAP1 SYK SYNGR2 TAB2 TACC1 TACSTD2 TAF7 TAGAP TALDO1 TAMALIN TANK TAOK1 TAOK3 TAP2 TAPBP TAPT1 TARS1 TASL TAX1BP1 TBC1D15 TBC1D4 TBC1D5 TBCA TBCB TBL1XR1 TCEAL1 TCEAL3 TCEAL4 TCEAL8 TCEAL9 TCERG1 TCF25 TCHH TCTN3 TENT2 TERF2IP TES TESK1 TET2 TEX264 TFAM TFDP2 TFPT TFRC TGFB1 TGFBI TGIF2 TGOLN2 THAP2 THOC2 THRAP3 THUMPD1 THYN1 TIA1 TIAL1 TIGAR TIMCC TIMM10 TIMM17A TIMP1 TIPARP TIPE2 TIPE3 TJP1 TKT TLE5 TLN1 TM2D2 TM6SF1 TMBIM4 TMBIM6 TMED4 TMED5 TMEM106B TMEM107 TMEM123 TMEM126B TMEM131 TMEM14B TMEM14C TMEM160 TMEM167B TMEM219 TMEM230 TMEM243 TMEM248 TMEM256 TMEM258 TMEM259 TMEM50A TMEM70 TMEM97 TMEM9B TMF1 TMPO TMSB10 TMSB4X TMT1A TMUB1 TMX4 TNF TNFAIP3 TNFAIP8 TNFRSF14 TNFRSF1B TNFSF14 TNKS2 TNPO1 TNRC6B TOB1 TOB2 TOMM34 TOP2B TOPORS TOR1AIP1 TOR3A TP53BP2 TP53I13 TPGS2 TPI1 TPM3 TPMT TPP1 TPP2 TPR TPRA1 TPRKB TPST2 TRA2A TRA2B TRAF1 TRAF4 TRAFD1 TRAPPC1 TRAPPC6A TRIB1 TRIM13 TRIM26 TRIM28 TRIM44 TRIM8 TRIP10 TRIP12 TRPC6 TRPM4 TRPT1 TSC22D2 TSC22D3 TSEN15 TSN TSPAN13 TSPAN33 TSPYL2 TTC3 TUBA1A TUBA1B TUBB TUBGCP2 TUFM TUSC2 TWF2 TXN TXNDC12 TXNIP TXNL4A TXNRD1 TYROBP U2SURP UBA52 UBAC2 UBAP2L UBB UBC UBE2A UBE2D1 UBE2D2 UBE2D3 UBE2E1 UBE2E2 UBE2F UBE2G2 UBE2J1 UBE2K UBE2L6 UBE2Q2 UBE2S UBE2W UBL3 UBL5 UBL7 UBR5 UBXN1 UCHL3 UCHL5 UCP2 UFC1 UFD1 UFM1 UGP2 UHMK1 UNC119 UPF2 UPF3B UPP1 UQCR10 UQCR11 UQCRB UQCRH UROD USF2 USP10 USP12 USP14 USP15 USP22 USP3 USP34 USP36 USP38 USP48 USP8 USP9X USPL1 UTP6 UVRAG UXT VAMP3 VAMP8 VASH1 VASP VEGFA VHL VIM VMA21 VOPP1 VPS13C VPS28 VPS29 VPS35 VPS37B VRK1 WAC WAPL WARS1 WAS WASHC3 WASHC4 WBP11 WBP2 WDFY2 WDR1 WDR26 WDR45B WDR59 WDR70 WNK1 WSB1 XBP1 XIAP XPA XPC XPO1 XRCC1 XRN1 XRN2 YARS1 YBX1 YIF1A YME1L1 YPEL5 YTHDC1 YTHDC2 YTHDF3 YWHAB YWHAH YY1 ZBED11 ZBTB1 ZBTB10 ZBTB21 ZBTB38 ZC3H12C ZC3H12D ZC3H13 ZC3H7A ZC3H7B ZC3HAV1 ZCCHC10 ZCRB1 ZDHHC6 ZEB1 ZFAND2A ZFAND5 ZFAND6 ZFC3H1 ZFHX3 ZFP36 ZFR ZMIZ1 ZMIZ2 ZMYM2 ZMYND8 ZNF106 ZNF217 ZNF24 ZNF267 ZNF277 ZNF292 ZNF326 ZNF331 ZNF33A ZNF385A ZNF394 ZNF428 ZNF580 ZNF638 ZNF721 ZNF791 ZNF800 ZNFX1 ZPR1 ZRANB2 ZSWIM7 ZYX
